Paper: PMC4323008
Source: Rummagene, which extracts columns of genes from supplementary tables. Genes are given as human symbols even where the study used another organism, and not in the table's order.

Column: oncotarget-05-12291-s001.pdf-1-Name
Caption: and 94 upregulated transcripts, were impacted by overexpression of exogenous miR-373 in SKOV3 cells (**Supple Table 1**)
Genes (31): TNC CTSB CPM JUN SOAT1 ALDH2 F8A2 CPT1C MPP1 TPST1 CHRNA9 SPINK6 EMD DSE LOX TMOD1 ELAVL2 PRKCH UTRN FAM50B TGFBI F8 IL6 VPREB3 TRIO SERPINB5 IFI44L CLIC3 IL7R S100A2 SNAI2

Column: oncotarget-05-12291-s001.pdf-3-Name
Caption: and 94 upregulated transcripts, were impacted by overexpression of exogenous miR-373 in SKOV3 cells (**Supple Table 1**)
Genes (30): FN1 FAM114A1 SERPINE1 DENND2B ASPH HFE AKAP12 OTULINL DDX10 FOLR1 TNNT1 CTSL CALU CA12 ANG TM4SF1 IFI27 TRO WFDC3 CD24 ROM1 CFB SEC24D SOD2 TBL2 ADM NPC1 FAM50A CETN2 UBE2L6

Column: oncotarget-05-12291-s001.pdf-5-Name
Caption: and 94 upregulated transcripts, were impacted by overexpression of exogenous miR-373 in SKOV3 cells (**Supple Table 1**)
Genes (31): VDAC1 IL6ST RNF24 PDGFRL LAMA4 UACA LAGE3 CMAS P4HA2 TCP11L1 CPZ FBXO2 PCOLCE2 RAB32 TVP23B ADAM12 LMO1 CDC42 SLC10A3 ACOT13 SERPINE2 PTGR1 CXCR4 DIO2 MYO1D HLA-B IFI16 TMEM41B SPANXB1 KDELR3 SPHK1

Column: oncotarget-05-12291-s001.pdf-7-Name
Caption: and 94 upregulated transcripts, were impacted by overexpression of exogenous miR-373 in SKOV3 cells (**Supple Table 1**)
Genes (28): DKC1 CD44 HLA-C CAVIN3 SNRNP70 CERCAM LRP10 TSPAN8 ANKRD18B PDIA5 PRRC1 PMP22 DERA AGPS SNX10 ACBD3 AAMDC QSOX1 PLOD2 PALM2AKAP2 PLIN3 CDC50A ERO1A LPCAT3 IGFBP3 TBC1D10A SH3KBP1 NSDHL

Column: oncotarget-05-12291-s001.pdf-9-Name
Caption: and 94 upregulated transcripts, were impacted by overexpression of exogenous miR-373 in SKOV3 cells (**Supple Table 1**)
Genes (32): COL5A1 HMOX1 PSMC2 FASN RAB22A ANK2 LARP6 RPL22L1 VAMP7 GLIPR1 ENO2 RRAGA SURF4 MARCHF6 GALNT3 MR1 CCDC77 GOLPH3 RND3 CAMK2N1 TRIP11 MUC1 FLNA NDRG1 IDH2 MSH6 PFN2 LPCAT2 H2AC1 CAPZA1 RABAC1 DTWD1

Column: oncotarget-05-12291-s001.pdf-11-Name
Caption: and 94 upregulated transcripts, were impacted by overexpression of exogenous miR-373 in SKOV3 cells (**Supple Table 1**)
Genes (13): EIF4A2 SLC38A6 ARF1 RPL10 RIDA SGTB ARF4 CROT VBP1 POPDC3 LYPD3 GNPDA2 IGFBP6
